Paper: PMC8819334
Gene lists read by software from the paper's tables and supplementary files (Rummagene). Names were converted to human gene symbols, whatever the organism studied; row order is not kept.

Column: EMMM-14-e14713-s008.xlsx-Dataset_EV6-Unnamed_3
Caption: PCBB with 65 proteins overlapped in current and previous study (Appendix Fig S2A, Dataset **EV6**)  Dataset EV6  Click here for additional data file
Genes (1192): A2M, AARSD1, AASDHPPT, ABI2, ABI3, ABI3BP, ABL1, ABRACL, ABTB3, ACAA1, ACE2, ACO2, ACOT2, ACSS1, ACTA2, ACTB, ACTG1, ACTG2, ACTN1, ACTN2, ACTN4, ACTR1A, ACTR1B, ADA2, ADAM15, ADD2, ADGRF5, ADH1B, ADIPOQ, AEBP1, AGA, AGFG1, AGO2, AGRN, AGT, AGTR1, AHSG, AIF1, AK4, AKAP10, ALDH1B1, ALDH2, ALDH3A2, ALDH6A1, ALDH9A1, ALDOB, ALOX12, ALOX5, ALOX5AP, AMY1A, AMY2A, ANGPTL1, ANGPTL6, ANTXR1, ANXA11, ANXA13, ANXA2, ANXA3, ANXA4, ANXA5, ANXA6, AOC3, AP2M1, AP3M1, APAF1, APOA4, APOD, APOE, APOL1, APOL3, APOM, APOOL, APPL1, ARF4, ARFIP1, ARG1, ARHGAP10, ARHGAP17, ARHGAP35, ARHGAP9, ARHGEF10L, ARHGEF17, ARHGEF37, ARMCX1, ARSA, ART3, ASAH1, ASL, ASPH, ASPM, ASPN, ASPSCR1, ATE1, ATG16L1, ATL3, ATP1B1, ATP2A3, ATP5F1B, ATP6AP1, ATP6AP2, ATP6V1F, ATP9A, ATPAF2, AZU1, B2M, BABAM2, BACC1, BAG3, BAG5, BCAM, BCAP31, BCAT1, BCAT2, BCL11B, BCL2, BCL2L2, BCR, BET1, BID, BIN1, BLOC1S3, BMP2K, BRCC3, BSG, BTC, BTN2A1, C1QA, C1QB, C1QC, C1QTNF2, C1R, C1orf50, C2, C3, C3AR1, C3orf85, C4A, C4B, C4BPA, C4BPB, C5, C8orf82, CA1, CA2, CA3, CACNA2D2, CALR, CALU, CAMP, CAP1, CAP2, CAPN5, CAPZA1, CARD9, CARMIL1, CASK, CASP1, CASP3, CASQ2, CAV1, CAV2, CAVIN1, CAVIN2, CBFB, CCDC127, CCDC3, CCDC43, CCL11, CCL19, CCL2, CCL21, CCL3, CCL5, CCN2, CCR1, CCR7, CCT6A, CCT8, CD14, CD163, CD27, CD2BP2, CD34, CD3D, CD3E, CD48, CD55, CD5L, CD68, CD8A, CD9, CD93, CDC27, CDC42BPA, CDC42BPB, CDC45, CDH5, CDK11A, CDK5RAP3, CDKN2A, CDKN2B, CEACAM8, CENPA, CENPM, CEP170, CEP170B, CFB, CFD, CFH, CFHR3, CFL2, CHCHD1, CHGA, CHRDL1, CHST14, CILK1, CILP, CKM, CLC, CLIC1, CLINT1, CLNS1A, CLSTN3, CLYBL, CMAS, CNDP2, CNN1, CNN2, CNNM2, CNPY3, CNTNAP2, COBLL1, COG4, COL11A1, COL14A1, COL15A1, COL18A1, COL1A1, COL1A2, COL21A1, COL28A1, COL3A1, COL4A1, COL4A4, COL4A5, COL4A6, COL5A1, COL5A2, COL6A1, COL6A2, COL6A3, COL6A6, COLEC10, COMMD2, COMMD8, COMP, COPS3, COQ5, CORO1A, CORO1B, CORO1C, CORO6, COX7A1, CP, CPA3, CPB2, CPD, CPNE3, CPQ, CPSF2, CPXM2, CPZ, CRABP1, CRAT, CRLF3, CRP, CSDE1, CSRP1, CTBS, CTNNA1, CTPS1, CTPS2, CTSA, CTSB, CTSC, CTSD, CTSE, CTSG, CTSH, CTSL, CTSS, CUL3, CUL5, CX3CL1, CXCL1, CXCL10, CXCL11, CXCL12, CXCL14, CXCL6, CXCL8, CXCL9, CXCR4, CYB5R3, CYBA, CYBB, CYCS, CYRIB, DAB2IP, DAP, DAPK3, DAZAP1, DBH, DCAF1, DCD, DCK, DCN, DCTN3, DCTPP1, DDAH1, DDR2, DDX19B, DDX21, DDX24, DDX46, DDX55, DEFA1, DEFA3, DENND2B, DEPDC1B, DERA, DES, DGLUCY, DHX36, DKK3, DLAT, DLD, DLST, DLX5, DMBT1, DNAH3, DNAJA4, DNAJB4, DNAJC7, DNMBP, DOCK11, DOCK2, DOCK7, DOHH, DPP3, DPT, DSC2, DSTN, DTNA, DYNC1I1, DYNC1LI2, DYNLL1, DYNLL2, DYNLT3, ECHDC2, ECI1, EDNRA, EGFR, EHBP1L1, EHD2, EIF1AX, EIF3A, EIF3CL, EIF3D, EIF3I, ELAVL1, ELF1, ELMO2, ELN, EMCN, EMILIN1, EMILIN2, ENG, ENSA, ENTPD3, ENTPD5, EPB41, EPB41L3, EPX, ERCC1, ERCC6L, ERI3, ERO1B, ERP29, ESS2, ETS1, ETS2, ETV4, EWSR1, EXO1, EXOC3, F12, F13A1, F13B, F2R, F7, F9, FADD, FAHD2A, FAM180B, FARP1, FARSB, FBLN2, FBXO3, FCGR1A, FCGR2A, FCGR3B, FCN1, FCN2, FERMT2, FERMT3, FES, FEZ1, FGA, FGB, FGF2, FGG, FGL1, FHL5, FHOD1, FILIP1, FILIP1L, FIS1, FKBP10, FKBP14, FKBP4, FKBP8, FLG2, FLNA, FLNB, FLNC, FLVCR2, FMNL1, FMNL3, FN1, FNDC1, FRY, FSCN1, FUNDC2, GAP43, GATD1, GCA, GDF10, GFRA2, GGA3, GGT1, GIPC3, GJA5, GLB1, GLO1, GLT8D1, GLUD1, GLUL, GLYATL2, GNA11, GNAI1, GNAI2, GNAI3, GNAO1, GNAS, GNB1, GNB2, GNG12, GNPTAB, GOLGA1, GOLGA2, GOLGA4, GOLM1, GOLM2, GOLPH3, GOT1, GP1BB, GP5, GP6, GRAMD2B, GRAP, GSN, GSTO1, GSTT2B, GTPBP2, GUCY1B1, GYG1, GZMA, GZMH, GZMM, H2AC12, H2BC10, HADH, HADHA, HARS1, HAS2, HBA1, HBB, HBD, HBG2, HBZ, HEATR9, HEG1, HGFAC, HIBADH, HIBCH, HIF1A, HINT3, HIP1, HLA-A, HLA-B, HLA-C, HLA-DMA, HLA-DRA, HMCN2, HMOX1, HNRNPH1, HNRNPR, HP, HPR, HPRT1, HPSE, HRNR, HSBP1, HSD17B10, HSD17B4, HSDL2, HSP90B1, HSPA4L, HSPB1, HSPB6, HSPB7, HSPG2, IARS1, IARS2, ICAM1, ICAM2, ICAM3, ICMT, IDH1, IDH3G, IFI35, IFITM3, IFNGR1, IFNGR2, IGF1, IGF2, IGFBP5, IGFBP6, IL10RA, IL10RB, IL13RA1, IL17A, IL1B, IL6, IL7R, ILK, INSR, IPO4, IQCE, IQGAP3, IRAG1, IRAK3, ISCA2, ITGA10, ITGA11, ITGA2B, ITGA3, ITGA6, ITGA7, ITGAM, ITGAV, ITGB1, ITGB2, ITGB3, ITGB4, ITIH1, ITIH4, ITLN1, ITM2B, JCHAIN, JPH2, KANK2, KANK3, KCNAB1, KCNMA1, KDSR, KIAA1217, KIAA1671, KIF15, KIF20A, KIF5C, KIT, KITLG, KLB, KLF12, KLF15, KLF2, KLF4, KLHDC7A, KLK11, KLRB1, KPNA3, KPNA4, KRT17, KRT18, KRT86, KTN1, L1CAM, LAMA3, LAMA4, LAMB1, LAMB2, LAMC3, LAMP2, LANCL1, LARS1, LCLAT1, LCN2, LCP1, LDB3, LEAP2, LEFTY2, LGALS1, LGALS9, LGALSL, LHPP, LILRB3, LIMS2, LMNB1, LNPK, LOC102724971, LPA, LPP, LPXN, LRG1, LRRC17, LRRC47, LRRC59, LSS, LTA4H, LTB, LTB4R, LTBP1, LTF, LY86, LY96, LYPLA2, MACROD1, MAP1LC3A, MAP3K20, MAPK7, MAPK8IP3, MAPRE1, MARK1, MASP1, MAT2A, MATN2, MB, MCAM, MCM7, ME3, MEGF10, MFAP4, MFN1, MGST3, MICAL1, MICAL2, MICAL3, MIEN1, MIF, MIF4GD, MMAB, MMP1, MMP10, MMP12, MMP14, MMP19, MMP2, MMP3, MMP7, MMP8, MMP9, MMRN1, MMRN2, MPIG6B, MPO, MPRIP, MRGPRF, MROH1, MRPS31, MRRF, MRTO4, MSMO1, MSRA, MSX2, MTARC2, MTPN, MTR, MVB12A, MXRA5, MYC, MYEF2, MYH11, MYH2, MYH3, MYL2, MYL5, MYL6, MYL6B, MYL9, MYLK, MYOC, MYOM1, NAA50, NAGK, NAIP, NAP1L1, NASP, NCAPH, NCF1, NCF2, NCF4, NCK2, NCKAP1, NCKIPSD, NCS1, NCSTN, NDUFA10, NDUFA6, NDUFS1, NDUFS6, NDUFV1, NEDD4, NEFH, NEFL, NEK7, NEMF, NENF, NES, NFASC, NFE2L2, NFIC, NFIX, NFKB1, NFKB2, NIBAN1, NIPSNAP2, NIPSNAP3B, NLRP1, NOMO2, NOS2, NOSTRIN, NPEPL1, NPEPPS, NRBP2, NRIP2, NRM, NT5DC2, NT5DC3, NTN1, NTN4, NUCB2, NUDT4, NUFIP2, NUP155, NUP37, NUP93, NXNL1, ODF2, OGT, OLFM1, OLFM4, OLFML1, OLFML3, OPTN, ORM1, OXCT1, P4HB, PACSIN3, PADI4, PAIP2, PAK1, PALM, PALM2AKAP2, PANX1, PAPSS1, PARD3B, PARVA, PARVB, PARVG, PATJ, PAWR, PAXX, PCCB, PCNT, PDCD10, PDCD6IP, PDCL3, PDE12, PDE3A, PDE4D, PDGFA, PDGFRB, PDHA1, PDHB, PDIA4, PDIA6, PDK3, PDLIM1, PDLIM3, PDLIM7, PDS5B, PDXK, PF4V1, PFKM, PFKP, PGD, PGM5, PHGDH, PHLDB2, PIDD1, PIK3CG, PIK3R2, PIMREG, PIP4K2B, PKP2, PLA2G4A, PLA2G7, PLAT, PLAUR, PLD2, PLEK, PLEKHG3, PLEKHO2, PLIN4, PLTP, PLXNB1, PMM2, PMP2, PMVK, PNKP, PODN, POFUT1, POLG, POLR2B, POSTN, PPARD, PPBP, PPFIA2, PPIL4, PPP1CB, PPP1R12A, PPP1R12B, PPP1R15A, PPP2R5A, PPP4C, PRKAB2, PRKACA, PRKAG2, PRKAR2A, PRKCD, PRKD1, PRKDC, PRMT1, PRMT5, PRND, PROC, PROCR, PROS1, PRPH, PRRX1, PRTFDC1, PRTN3, PRUNE2, PSEN1, PSMA3, PSMA4, PSMB7, PSMB9, PSMD6, PSME2, PTGDS, PTGS1, PTGS2, PTPRS, PTTG1IP, PTX3, PUF60, PURB, PXDC1, PYCARD, PYCR3, PYGB, PYGM, PZP, QDPR, RAB11A, RAB11FIP1, RAB11FIP3, RAB21, RAB34, RAB41, RAB4A, RAB5A, RABGAP1, RABIF, RABL6, RAC2, RACK1, RAI1, RALY, RANBP2, RAP1A, RAP1B, RAP2C, RARRES2, RASL12, RBPMS, RECK, REEP1, REG3A, REL, RELA, RELB, RELN, RETN, RGS10, RMDN1, RNASE3, RNASEH2C, RNF34, RNF7, RNPEP, ROCK2, ROMO1, ROR1, RPL27, RPL30, RPL37A, RPL7, RPS3A, RPTOR, RRAD, RRAS, RRBP1, RRM2, RSU1, RTCB, RYR2, S100A10, S100A12, S100A6, S100A8, S100A9, S100B, S100P, SAA1, SAA2, SAA4, SARM1, SBSN, SBSPON, SCG2, SCN7A, SCP2, SCPEP1, SDHB, SDR39U1, SEC23IP, SELE, SEPTIN10, SEPTIN4, SEPTIN6, SEPTIN8, SERPINA1, SERPINA3, SERPINA5, SERPINB1, SERPINE1, SERPINF2, SETD3, SFPQ, SFRP1, SFRP2, SFT2D2, SGCB, SGCD, SGCE, SGTA, SH3BGRL, SH3BP1, SH3GL1, SHOC2, SHTN1, SIGIRR, SIGMAR1, SIRT2, SIVA1, SKIC3, SLC16A1, SLC22A3, SLC25A12, SLC25A4, SLC25A46, SLC31A1, SLC39A11, SLC39A14, SLC5A6, SLK, SLMAP, SMAD2, SMAP2, SMARCA5, SMOC1, SMOC2, SNAP91, SNCG, SND1, SNRNP70, SNTA1, SNTB1, SNTB2, SNX18, SNX3, SNX9, SOD2, SORBS1, SORBS2, SOX17, SPARC, SPARCL1, SPC24, SPEG, SPI1, SPON1, SPP1, SREBF1, SRGN, SRL, SRM, SRP54, SRPX, SRXN1, SSNA1, SSR1, ST3GAL1, ST6GALNAC1, STK26, STK4, STOM, STRIP1, STRN3, STRN4, STX10, STXBP2, SUCLA2, SUCLG2, SUGP2, SULT1A1, SUOX, SUPT6H, SUSD5, SYNE1, SYNE3, SYNPO2, SYTL2, TAGLN, TALDO1, TAOK2, TAPBP, TAPBPL, TBC1D1, TBCD, TCP1, TCP11L1, TF, TGFA, TGFB1, TGFB1I1, TGFBI, TGFBR3, THBS1, THBS2, THBS4, THSD1, TIMM50, TIMP1, TIMP3, TIPE2, TLN1, TLR10, TLR4, TLR8, TM7SF2, TM9SF1, TMED9, TMEM11, TMEM120A, TMEM164, TMEM184C, TMEM263, TMEM43, TMEM47, TMLHE, TMPO, TMX4, TNC, TNF, TNFRSF11B, TNFRSF12A, TNFRSF13B, TNFRSF14, TNFRSF21, TNFRSF4, TNFSF13B, TNIP1, TNNI3, TNPO1, TNPO2, TNS1, TNXB, TOMM70, TOR1B, TP53I3, TPBG, TPCN1, TPI1, TPM1, TPM3, TPT1, TRAF1, TRAM2, TRAPPC9, TREML1, TRIM3, TRIM38, TRO, TSC22D4, TSLIG3C, TSPAN5, TSPAN8, TTC7B, TTK, TTN, TUBB1, TUBB2B, TWF1, TWSG1, TXN2, TXNRD1, TXNRD2, TYMP, TYROBP, UBE2V1, UBE3A, UBXN4, UCHL1, UCHL3, UCP2, UFD1, UNC45A, UQCRC1, UQCRH, UROD, USP4, USP46, VAMP4, VAMP5, VAMP8, VAT1, VCAM1, VCL, VEGFA, VIPR1, VMO1, VNN1, VPS35L, VPS8, VSIG4, VTI1B, WARS2, WASL, WBP2, WDR48, WFS1, XRCC6, XTBD1, XXYLT1, YTHDF2, ZFYVE21, ZNF148

Column: EMMM-14-e14713-s007.xlsx-Dataset_EV5-Unnamed_3
Caption: proteins have been addressed to be related with IA from different biological specimens (Dataset **EV5**)  Dataset EV5  Click here for additional data file
Genes (423): A2M, ABL1, ACE2, ACTN1, ACTN2, ACTN4, ADAM15, ADGRF5, AEBP1, AGT, AGTR1, AHSG, AIF1, AKAP10, ALDOB, ALOX12, ALOX5, ALOX5AP, ANGPTL6, ANXA3, ANXA5, ANXA6, AOC3, APAF1, APOD, APOE, ARG1, ART3, ASPM, ASPN, ATL3, AZU1, BAG3, BAG5, BCL11B, BCL2, BCL2L2, BID, C1QA, C1QB, C1QC, C1R, C2, C3, C3AR1, C4A, C4B, C4BPA, C4BPB, C5, CAMP, CARD9, CASP1, CASP3, CASQ2, CAV1, CAV2, CAVIN2, CCL11, CCL19, CCL2, CCL21, CCL3, CCL5, CCN2, CCR1, CCR7, CD14, CD163, CD27, CD2BP2, CD34, CD3D, CD3E, CD68, CD8A, CDC45, CDH5, CDKN2A, CDKN2B, CENPA, CENPM, CFB, CFD, CFH, CHRDL1, CHST14, CLSTN3, CNN1, CNNM2, CNTNAP2, COL11A1, COL14A1, COL1A1, COL1A2, COL21A1, COL28A1, COL3A1, COL4A4, COL4A5, COL4A6, COL5A1, COL5A2, COL6A1, COL6A2, COL6A3, COLEC10, COPS3, CORO1A, CP, CPA3, CPB2, CRABP1, CRAT, CTSA, CTSB, CTSC, CTSD, CTSE, CTSG, CTSH, CTSL, CTSS, CX3CL1, CXCL1, CXCL10, CXCL11, CXCL12, CXCL14, CXCL6, CXCL8, CXCL9, CXCR4, CYBA, CYBB, CYCS, DAB2IP, DAP, DCN, DEFA1, DEFA3, DEPDC1B, DES, DKK3, DLX5, DMBT1, DPT, DSC2, DSTN, EDNRA, EGFR, EHD2, ELF1, ELN, EMCN, EMILIN2, ENG, EPX, ERCC1, ERCC6L, ETS1, ETS2, ETV4, EXO1, F2R, F7, FADD, FBLN2, FCGR1A, FCGR2A, FCGR3B, FGA, FGB, FGF2, FHOD1, FLNA, FLNB, FLNC, FN1, FNDC1, GDF10, GJA5, GLB1, GP1BB, GRAP, GYG1, GZMA, GZMH, H2AC12, H2BC10, HAS2, HIF1A, HLA-A, HLA-B, HMOX1, HPR, HPRT1, HPSE, HSPB1, HSPB6, ICAM1, ICAM2, IFNGR1, IFNGR2, IGF1, IGF2, IGFBP6, IL10RA, IL10RB, IL13RA1, IL17A, IL1B, IL6, IL7R, ILK, IQGAP3, IRAK3, ITGA10, ITGA11, ITGA2B, ITGA3, ITGA6, ITGA7, ITGAM, ITGAV, ITGB1, ITGB2, ITGB3, ITGB4, ITIH1, ITIH4, ITM2B, KCNAB1, KIF15, KIF20A, KIT, KITLG, KLF12, KLF15, KLF2, KLF4, KLRB1, KRT17, KRT18, LAMA3, LAMA4, LAMB1, LAMB2, LAMC3, LAMP2, LCN2, LGALS1, LILRB3, LMNB1, LRRC17, LTB, LTB4R, LTF, LY86, LY96, MAPK7, MASP1, MCM7, ME3, MFAP4, MIF, MMP1, MMP10, MMP12, MMP14, MMP19, MMP2, MMP3, MMP7, MMP9, MMRN1, MPO, MPRIP, MSX2, MYC, MYH11, MYH2, MYH3, MYL2, MYLK, MYOM1, NCAPH, NCF1, NCF2, NCF4, NEFH, NFASC, NFE2L2, NFKB1, NFKB2, NLRP1, NOS2, NUFIP2, OLFM1, OLFML1, OLFML3, ORM1, PAK1, PARVA, PARVB, PARVG, PCNT, PDCD6IP, PDE4D, PDGFA, PDLIM3, PIDD1, PIK3CG, PIK3R2, PIMREG, PKP2, PLA2G4A, PLA2G7, PLAT, PLAUR, PLEK, PLTP, PMP2, PNKP, POSTN, PPBP, PPFIA2, PPP1R12A, PPP1R15A, PRND, PROC, PROS1, PRPH, PTGDS, PTGS1, PTGS2, PYCARD, PZP, RAC2, RAI1, REL, RELA, RELB, RELN, RETN, RNASE3, RNF34, ROCK2, ROMO1, RRM2, RYR2, S100A10, S100A12, S100A6, S100A8, S100A9, S100B, S100P, SAA4, SBSN, SCN7A, SELE, SEPTIN4, SERPINB1, SERPINF2, SFRP2, SH3BGRL, SIVA1, SNTB1, SOD2, SORBS2, SOX17, SPARC, SPARCL1, SPC24, SPEG, SPI1, SPP1, SREBF1, SRGN, SRL, SRPX, SRXN1, STXBP2, SUSD5, TAGLN, TALDO1, TAPBP, TAPBPL, TGFA, TGFB1, TGFBI, TGFBR3, THBS2, THBS4, THSD1, TIMP1, TIMP3, TLN1, TLR10, TLR4, TNC, TNF, TNFRSF11B, TNFRSF13B, TNFRSF14, TNFRSF21, TNFRSF4, TNFSF13B, TNNI3, TP53I3, TPM1, TPM3, TSPAN5, TTK, TTN, UBE2V1, UCP2, VCAM1, VCL, VEGFA, VIPR1, VNN1

Column: EMMM-14-e14713-s009.xlsx-Dataset_EV3-Unnamed_3
Caption: were downregulated, and 227 proteins (31.4%) were upregulated in IA samples (Fig 2B; Dataset **EV3**)  Dataset EV3  Click here for additional data file
Genes (723): AARSD1, AASDHPPT, ABI2, ABI3, ABI3BP, ABRACL, ABTB3, ACAA1, ACO2, ACOT2, ACSS1, ACTA2, ACTN1, ACTN2, ACTN4, ACTR1A, ACTR1B, ADA2, ADD2, ADH1B, ADIPOQ, AGA, AGFG1, AGO2, AGRN, AK4, ALDH1B1, ALDH2, ALDH3A2, ALDH6A1, ALDH9A1, ANGPTL1, ANXA11, ANXA13, ANXA2, ANXA4, ANXA6, AP2M1, AP3M1, APOL1, APOM, APOOL, APPL1, ARF4, ARFIP1, ARHGAP10, ARHGAP17, ARHGAP35, ARHGAP9, ARHGEF10L, ARHGEF17, ARHGEF37, ARMCX1, ARSA, ASAH1, ASL, ASPSCR1, ATE1, ATG16L1, ATL3, ATP1B1, ATP2A3, ATP5F1B, ATP6AP1, ATP6AP2, ATP6V1F, ATP9A, ATPAF2, B2M, BABAM2, BACC1, BAG3, BCAM, BCAP31, BCAT1, BCAT2, BCL2, BCL2L2, BCR, BET1, BID, BIN1, BLOC1S3, BMP2K, BRCC3, BSG, BTC, BTN2A1, C1QB, C1QTNF2, C1orf50, C4A, C4B, C8orf82, CACNA2D2, CALR, CAP1, CAP2, CAPN5, CAPZA1, CARMIL1, CASK, CASQ2, CAVIN1, CBFB, CCDC127, CCDC3, CCDC43, CCT6A, CCT8, CD14, CD2BP2, CD34, CD48, CD55, CD93, CDC27, CDC42BPA, CDC42BPB, CDK11A, CDK5RAP3, CEACAM8, CEP170, CEP170B, CFL2, CHCHD1, CILP, CLIC1, CLINT1, CLNS1A, CLYBL, CMAS, CNDP2, CNN1, CNN2, CNPY3, COBLL1, COL14A1, COL15A1, COL18A1, COL4A1, COL6A6, COMMD2, COMMD8, COMP, COQ5, CORO1B, CORO1C, CORO6, COX7A1, CPA3, CPD, CPNE3, CPQ, CPSF2, CPXM2, CPZ, CRAT, CRLF3, CSDE1, CSRP1, CTBS, CTNNA1, CTPS1, CTPS2, CUL3, CUL5, CYB5R3, CYRIB, DAPK3, DAZAP1, DBH, DCAF1, DCK, DCTN3, DCTPP1, DDAH1, DDR2, DDX19B, DDX21, DDX24, DDX46, DENND2B, DERA, DES, DGLUCY, DHX36, DLAT, DLD, DLST, DNAH3, DNAJB4, DNAJC7, DNMBP, DOCK11, DOCK2, DOCK7, DOHH, DPP3, DSTN, DTNA, DYNC1I1, DYNC1LI2, DYNLL1, DYNLL2, DYNLT3, ECHDC2, ECI1, EGFR, EHBP1L1, EHD2, EIF1AX, EIF3A, EIF3CL, EIF3D, EIF3I, ELAVL1, ELMO2, EMILIN1, ENG, ENTPD3, EPB41, EPB41L3, ERI3, ERO1B, ERP29, ESS2, EWSR1, EXOC3, FAHD2A, FAM180B, FARP1, FARSB, FBXO3, FCGR1A, FERMT2, FES, FEZ1, FHL5, FILIP1, FILIP1L, FIS1, FKBP10, FKBP14, FKBP4, FKBP8, FLNA, FLNC, FLVCR2, FMNL1, FMNL3, FRY, FSCN1, FUNDC2, GAP43, GATD1, GCA, GFRA2, GGA3, GGT1, GIPC3, GLO1, GLT8D1, GLUD1, GLUL, GNA11, GNAI1, GNAI2, GNAI3, GNAS, GNB1, GNB2, GNG12, GNPTAB, GOLGA1, GOLGA2, GOLGA4, GOLM1, GOLM2, GOLPH3, GOT1, GRAMD2B, GSN, GSTO1, GSTT2B, GTPBP2, GUCY1B1, HADH, HADHA, HARS1, HBZ, HEG1, HGFAC, HIBADH, HIBCH, HINT3, HIP1, HLA-A, HLA-B, HLA-C, HLA-DMA, HLA-DRA, HNRNPH1, HNRNPR, HSBP1, HSD17B10, HSD17B4, HSDL2, HSP90B1, HSPA4L, HSPB7, HSPG2, IARS1, IARS2, ICAM1, ICAM3, ICMT, IDH1, IDH3G, IFI35, IFITM3, IGFBP5, INSR, IPO4, IRAG1, ISCA2, ITGA7, ITLN1, JPH2, KANK2, KANK3, KCNMA1, KDSR, KIAA1217, KIAA1671, KIF15, KIF5C, KPNA3, KPNA4, KRT86, KTN1, L1CAM, LAMA4, LAMB2, LANCL1, LARS1, LCLAT1, LCP1, LDB3, LEFTY2, LGALS9, LGALSL, LHPP, LIMS2, LNPK, LPP, LPXN, LRRC47, LRRC59, LSS, LTA4H, LTBP1, LYPLA2, MACROD1, MAP1LC3A, MAP3K20, MAPK8IP3, MARK1, MAT2A, MATN2, MCAM, MGST3, MICAL1, MICAL2, MICAL3, MIEN1, MIF4GD, MMAB, MMP14, MMRN2, MPO, MRGPRF, MROH1, MRPS31, MRRF, MRTO4, MSMO1, MSRA, MTARC2, MTPN, MTR, MVB12A, MXRA5, MYEF2, MYH11, MYL5, MYL6, MYL6B, MYL9, MYOC, NAA50, NAGK, NAIP, NAP1L1, NASP, NCK2, NCKAP1, NCKIPSD, NCS1, NCSTN, NDUFA10, NDUFA6, NDUFS1, NDUFS6, NDUFV1, NEDD4, NEFL, NEK7, NEMF, NFASC, NFIC, NFIX, NIBAN1, NIPSNAP2, NIPSNAP3B, NOMO2, NOSTRIN, NPEPL1, NPEPPS, NRBP2, NRIP2, NRM, NT5DC2, NT5DC3, NTN1, NTN4, NUCB2, NUDT4, NUP155, NUP37, NUP93, ODF2, OGT, OLFML1, OPTN, OXCT1, P4HB, PACSIN3, PADI4, PAIP2, PALM, PALM2AKAP2, PANX1, PAPSS1, PARD3B, PARVA, PAWR, PAXX, PCCB, PDCD10, PDCL3, PDE12, PDE3A, PDGFRB, PDHA1, PDHB, PDIA4, PDIA6, PDK3, PDLIM1, PDLIM7, PDS5B, PDXK, PFKM, PFKP, PGD, PGM5, PHGDH, PHLDB2, PIP4K2B, PLA2G7, PLAUR, PLD2, PLEKHG3, PLEKHO2, PLIN4, PLXNB1, PMM2, PMVK, PODN, POFUT1, POLG, POLR2B, PPIL4, PPP1CB, PPP1R12B, PPP2R5A, PPP4C, PRKAB2, PRKACA, PRKAG2, PRKAR2A, PRKCD, PRKD1, PRKDC, PRMT1, PRMT5, PRRX1, PRTFDC1, PRTN3, PRUNE2, PSEN1, PSMA3, PSMA4, PSMB9, PSMD6, PSME2, PTPRS, PTX3, PUF60, PURB, PXDC1, PYCARD, PYCR3, PYGB, PYGM, QDPR, RAB11FIP1, RAB11FIP3, RAB34, RAB41, RAB4A, RAB5A, RABGAP1, RABIF, RABL6, RACK1, RALY, RANBP2, RAP1A, RAP2C, RARRES2, RASL12, RBPMS, RECK, REEP1, RELA, RGS10, RMDN1, RNASEH2C, RNF7, RNPEP, ROR1, RPL27, RPL30, RPL37A, RPL7, RPS3A, RPTOR, RRAD, RRAS, RTCB, S100A12, S100A8, SARM1, SBSPON, SCG2, SCP2, SCPEP1, SDHB, SDR39U1, SEPTIN10, SEPTIN8, SERPINE1, SETD3, SFPQ, SFRP1, SFT2D2, SGCB, SGCD, SGCE, SGTA, SH3BP1, SH3GL1, SHOC2, SHTN1, SIGIRR, SIGMAR1, SKIC3, SLC16A1, SLC22A3, SLC25A12, SLC25A4, SLC25A46, SLC31A1, SLC39A11, SLC39A14, SLC5A6, SLK, SLMAP, SMAD2, SMAP2, SMARCA5, SMOC2, SNCG, SND1, SNRNP70, SNTA1, SNTB1, SNTB2, SNX18, SNX3, SNX9, SORBS1, SORBS2, SPI1, SPON1, SRGN, SRM, SRP54, SSNA1, SSR1, ST3GAL1, STK26, STK4, STRIP1, STRN3, STRN4, STX10, SUCLA2, SUCLG2, SUGP2, SULT1A1, SUOX, SYNE1, SYNE3, SYNPO2, SYTL2, TAOK2, TBC1D1, TBCD, TCP1, TCP11L1, TGFB1I1, THBS1, TIMM50, TIMP1, TIPE2, TLR8, TM7SF2, TM9SF1, TMED9, TMEM11, TMEM120A, TMEM164, TMEM184C, TMEM263, TMEM43, TMEM47, TMLHE, TMPO, TMX4, TNIP1, TNPO1, TNPO2, TNS1, TNXB, TOMM70, TOR1B, TPBG, TPCN1, TPI1, TPM1, TPT1, TRAF1, TRAM2, TRAPPC9, TRIM3, TRIM38, TRO, TSC22D4, TSLIG3C, TSPAN8, TTC7B, TUBB1, TUBB2B, TWF1, TWSG1, TXN2, TXNRD1, TXNRD2, TYMP, TYROBP, UBE3A, UBXN4, UCHL1, UCHL3, UFD1, UNC45A, UQCRC1, UQCRH, UROD, USP4, USP46, VAMP4, VAMP5, VAMP8, VAT1, VCL, VPS35L, VPS8, VTI1B, WARS2, WASL, WBP2, WDR48, WFS1, XRCC6, XTBD1, XXYLT1, YTHDF2, ZFYVE21, ZNF148

Column: EMMM-14-e14713-s010.xlsx-Dataset_EV7-Unnamed_3
Caption: Serum Protein Candidate Biomarker Bank (SPCBB) was built with 717 proteins (Fig 4A, Dataset **EV7**)  Dataset EV7  Click here for additional data file
Genes (687): A2M, AASDHPPT, ABI3BP, ACAA1, ACE2, ACTA2, ACTB, ACTG1, ACTG2, ACTN1, ACTN2, ACTN4, ACTR1A, ACTR1B, ADA2, ADAM15, ADGRF5, ADIPOQ, AEBP1, AGA, AGO2, AGRN, AGT, AHSG, ALDH2, ALDH3A2, ALDH9A1, ALDOB, AMY1A, AMY2A, ANGPTL1, ANGPTL6, ANTXR1, ANXA11, ANXA13, ANXA2, ANXA4, ANXA6, AP2M1, AP3M1, APOA4, APOD, APOE, APOL1, APOL3, APOM, APOOL, APPL1, ARF4, ARFIP1, ARHGAP9, ARSA, ART3, ASAH1, ASL, ASPH, ASPN, ATL3, ATP1B1, ATP2A3, ATP5F1B, ATP6AP1, ATP6AP2, ATP6V1F, ATP9A, AZU1, B2M, BCAM, BCAP31, BCL2, BCR, BET1, BSG, BTC, BTN2A1, C1QA, C1QB, C1QC, C1QTNF2, C1R, C2, C3, C3orf85, C4A, C4B, C4BPA, C4BPB, C5, CA1, CA2, CA3, CACNA2D2, CALR, CALU, CAMP, CAP1, CAPN5, CAPZA1, CARMIL1, CASK, CASQ2, CAVIN1, CAVIN2, CCDC3, CCL11, CCL19, CCL2, CCL21, CCL3, CCL5, CCN2, CCR7, CCT6A, CCT8, CD14, CD163, CD27, CD34, CD3D, CD3E, CD48, CD55, CD5L, CD68, CD8A, CD9, CD93, CDC42BPA, CDC42BPB, CDH5, CEACAM8, CFB, CFD, CFH, CFHR3, CFL2, CHGA, CHRDL1, CILK1, CILP, CKM, CLC, CLIC1, CLINT1, CLSTN3, CNDP2, CNN2, CNPY3, CNTNAP2, COBLL1, COG4, COL11A1, COL14A1, COL15A1, COL18A1, COL1A1, COL1A2, COL21A1, COL28A1, COL3A1, COL4A1, COL4A4, COL4A5, COL4A6, COL5A1, COL5A2, COL6A1, COL6A2, COL6A3, COL6A6, COLEC10, COMP, CORO1B, CP, CPA3, CPB2, CPD, CPNE3, CPQ, CPXM2, CPZ, CRAT, CRP, CSDE1, CSRP1, CTBS, CTSA, CTSB, CTSC, CTSD, CTSE, CTSG, CTSH, CTSL, CTSS, CUL3, CX3CL1, CXCL1, CXCL10, CXCL11, CXCL12, CXCL14, CXCL6, CXCL8, CXCL9, CYB5R3, CYRIB, DBH, DCD, DCN, DDAH1, DDR2, DDX19B, DDX55, DEFA1, DEFA3, DERA, DES, DHX36, DKK3, DMBT1, DNAJA4, DNAJC7, DNMBP, DOCK2, DPP3, DPT, DSC2, DSTN, EDNRA, EGFR, EHD2, EIF3I, ELAVL1, ELN, EMCN, EMILIN1, EMILIN2, ENG, ENSA, ENTPD5, EPB41, EPX, ERO1B, ERP29, EXOC3, F12, F13A1, F13B, F2R, F7, F9, FAM180B, FBLN2, FCGR1A, FCGR2A, FCGR3B, FCN1, FCN2, FERMT3, FES, FEZ1, FGA, FGB, FGG, FGL1, FIS1, FKBP10, FKBP14, FKBP4, FKBP8, FLG2, FLNA, FMNL1, FMNL3, FN1, FNDC1, FSCN1, GATD1, GCA, GDF10, GFRA2, GGA3, GGT1, GLB1, GLO1, GLT8D1, GLUL, GLYATL2, GNA11, GNAI1, GNAI2, GNAI3, GNAO1, GNAS, GNB1, GNB2, GNG12, GNPTAB, GOLGA1, GOLGA2, GOLGA4, GOLM1, GOLM2, GOLPH3, GOT1, GP1BB, GP5, GP6, GSN, GSTO1, GSTT2B, GTPBP2, GZMA, GZMH, GZMM, H2AC12, HBA1, HBB, HBD, HBG2, HBZ, HEATR9, HEG1, HGFAC, HIP1, HLA-A, HLA-B, HLA-C, HLA-DMA, HLA-DRA, HMCN2, HMOX1, HNRNPR, HP, HPR, HPSE, HRNR, HSP90B1, HSPG2, IARS1, ICAM1, ICAM2, ICAM3, ICMT, IDH1, IFNGR1, IFNGR2, IGF1, IGF2, IGFBP5, IGFBP6, IL10RA, IL10RB, IL13RA1, IL17A, IL6, IL7R, INSR, IQCE, IRAG1, ITGA10, ITGA11, ITGA2B, ITGA3, ITGA6, ITGAM, ITGAV, ITGB1, ITGB2, ITGB3, ITGB4, ITIH1, ITIH4, ITLN1, JCHAIN, JPH2, KDSR, KIT, KITLG, KLB, KLHDC7A, KLK11, KRT86, KTN1, L1CAM, LAMA3, LAMA4, LAMB1, LAMB2, LAMC3, LAMP2, LARS1, LCLAT1, LCN2, LCP1, LEAP2, LEFTY2, LGALS9, LILRB3, LNPK, LOC102724971, LPA, LRG1, LRRC17, LRRC59, LSS, LTA4H, LTBP1, LTF, LY86, LY96, LYPLA2, MAPK8IP3, MAPRE1, MASP1, MATN2, MB, MCAM, MEGF10, MFAP4, MFN1, MGST3, MICAL1, MICAL3, MIF4GD, MMP1, MMP10, MMP12, MMP14, MMP19, MMP2, MMP3, MMP7, MMP8, MMP9, MMRN1, MMRN2, MPIG6B, MPO, MSMO1, MSRA, MVB12A, MXRA5, MYH11, MYL6, MYL6B, MYOC, NAA50, NAGK, NCK2, NCKAP1, NCS1, NCSTN, NEDD4, NENF, NES, NFASC, NIBAN1, NOMO2, NPEPPS, NTN1, NTN4, NUCB2, NXNL1, OLFM1, OLFM4, OLFML1, OLFML3, OPTN, ORM1, P4HB, PACSIN3, PANX1, PARVB, PATJ, PDCD10, PDCL3, PDGFA, PDGFRB, PDIA4, PDIA6, PDLIM1, PDXK, PF4V1, PFKP, PGD, PHGDH, PIP4K2B, PLA2G7, PLAT, PLAUR, PLD2, PLEK, PLEKHO2, PLTP, PLXNB1, PMVK, PODN, POFUT1, POSTN, PPARD, PPBP, PPP1CB, PRKACA, PRKAG2, PRKAR2A, PRKCD, PRKD1, PRMT5, PRND, PROC, PROCR, PROS1, PRTN3, PSEN1, PSMA3, PSMA4, PSMB7, PSMB9, PSMD6, PSME2, PTGDS, PTGS1, PTGS2, PTPRS, PTTG1IP, PTX3, PYCARD, PYGB, PYGM, PZP, QDPR, RAB11A, RAB11FIP3, RAB21, RAB34, RAB41, RAB4A, RAB5A, RACK1, RAP1A, RAP1B, RAP2C, RARRES2, RECK, REEP1, REG3A, RELN, RETN, RNASE3, RNF34, RNPEP, ROR1, RPL27, RPL30, RPL37A, RPS3A, RRAS, RRBP1, RSU1, RTCB, S100A12, S100A8, S100A9, SAA1, SAA2, SAA4, SBSN, SBSPON, SCG2, SCPEP1, SEC23IP, SELE, SEPTIN6, SERPINA1, SERPINA3, SERPINA5, SERPINE1, SERPINF2, SFRP1, SFRP2, SFT2D2, SGCD, SGCE, SIGMAR1, SIRT2, SLC16A1, SLC39A11, SLC39A14, SLK, SLMAP, SMOC1, SMOC2, SNAP91, SNCG, SND1, SNX18, SNX3, SNX9, SPARC, SPARCL1, SPON1, SPP1, SRGN, SRPX, SSR1, ST3GAL1, ST6GALNAC1, STK26, STOM, STRIP1, STRN3, STX10, SUCLA2, SUPT6H, SUSD5, SYNE1, SYNE3, TALDO1, TAPBP, TAPBPL, TCP1, TF, TGFA, TGFB1, TGFBI, TGFBR3, THBS1, THBS2, THBS4, THSD1, TIMP1, TIMP3, TLN1, TLR10, TLR4, TLR8, TM7SF2, TM9SF1, TMED9, TMEM43, TMX4, TNC, TNFRSF11B, TNFRSF12A, TNFRSF14, TNFRSF21, TNFRSF4, TNPO1, TNXB, TOMM70, TOR1B, TPBG, TPI1, TPM3, TPT1, TRAM2, TRAPPC9, TREML1, TRIM3, TSPAN8, TUBB1, TWSG1, TXNRD1, TYROBP, UBXN4, UCHL1, UFD1, UNC45A, VAMP4, VAMP5, VAMP8, VAT1, VCAM1, VCL, VEGFA, VIPR1, VMO1, VNN1, VSIG4, VTI1B, WASL, WFS1, XRCC6, XXYLT1, ZNF148

Column: EMMM-14-e14713-s017.xlsx-Dataset_EV4-Unnamed_4
Caption: resulted in 53 DEPs, including 32 upregulated and 21 downregulated proteins (Fig 3D, Dataset **EV4**)  Dataset EV4  Click here for additional data file
Genes (123): ACTB, ACTG1, ACTG2, ACTN4, AMY1A, AMY2A, ANTXR1, APOA4, APOL3, ASPH, C3orf85, CA1, CA2, CA3, CALU, CAVIN2, CD5L, CD9, CFHR3, CHGA, CILK1, CKM, CLC, COG4, CRP, CTSG, DCD, DDX55, DNAJA4, ENSA, ENTPD5, F12, F13A1, F13B, F9, FCN1, FCN2, FERMT3, FGA, FGB, FGG, FGL1, FLG2, FLNA, FN1, GLYATL2, GNAO1, GP1BB, GP5, GP6, GZMM, H2AC12, HBA1, HBB, HBD, HBG2, HEATR9, HMCN2, HP, HRNR, IQCE, ITGA2B, ITGB3, ITLN1, JCHAIN, KLB, KLHDC7A, KLK11, LEAP2, LOC102724971, LPA, LRG1, LTBP1, LTF, MAPRE1, MB, MEGF10, MFN1, MMP8, MPIG6B, NENF, NES, NXNL1, OLFM4, PARVB, PATJ, PDLIM1, PF4V1, PLA2G7, PLEK, PPARD, PPBP, PROCR, PSMB7, PTTG1IP, PTX3, RAB11A, RAB21, RAP1B, REG3A, RRBP1, RSU1, SAA1, SAA2, SEC23IP, SEPTIN6, SERPINA1, SERPINA3, SERPINA5, SIRT2, SMOC1, SNAP91, ST6GALNAC1, STOM, SUPT6H, TF, THBS1, TLN1, TNFRSF12A, TPM3, TREML1, VMO1, VSIG4
